Gene lists read by software from the paper's tables and supplementary files (Rummagene). Names were converted to human gene symbols, whatever the organism studied; row order is not kept.

Genes (92): COL3A1, FBLN1, STAR, PRRX1, SERPINF1, ALPK2, DUSP4, ESR2, COL11A1, NSG1, KRT17, COL4A2, GATA4, COL1A2, C7, SERPINH1, NOX4, ACTG2, COL6A1, LFNG, CNN2, MXRA5, NKX3-2, IER3, COL6A3, SFRP4, NKD2, FAP, DCN, TUBB3, COLEC11, COMP, ADHFE1, TMEM158, BAIAP2L2, COL8A1, CFD, SLC2A6, ADAMTSL2, LOX, TCEA3, NNMT, MMP11, COL1A1, CXCL1, TGM2, POSTN, AMHR2, TGFBI, TAGLN, GMPR, FBLN2, UPP1, GJB2, P3H3, RASL11B, PRRX2, COL5A1, HLA-DQB2, ANGPTL4, DLK1, CTHRC1, ITGA5, TUBA4A, GREB1, CRISPLD2, PPP1R15A, COL4A1, CA12, VDR, SULF1, NRXN2, PEG3, CXCL12, MFAP5, THBS2, EDNRA, RBP1, GFPT2, EGLN3, FLNC, PDPN, TCF21, SERPINE1, COL5A2, FN1, ADM, LUM, S100A9, ACTA2, LMNA, LONRF2
Column: pone.0030269.s006.xlsx-split1_genes-gene_symbol
Caption: in the modules that define each of the binary partitions is included in the **File S1**  An Excel workbook containing the list of genes in the modules that define each of the four binary partitions found using rISIS, with each represented in separate tab. (XLSX)  Click here for additional data file

Genes (91): FLNC, FAM181B, CA12, POSTN, CRISPLD2, EGLN3, SERPINF1, ACTG2, DLK1, MMP11, FN1, FLOT1, PDPN, NRXN2, S100A9, NNMT, COL5A1, NOX4, LUM, NSG1, SERPINE1, GATA4, PRRX1, TCF21, COL1A1, SULF1, ANGPTL4, SLC2A6, HLA-DQB2, MXRA5, COMP, RASL11B, LFNG, SERPINH1, LONRF2, COLEC11, ALPK2, COL6A1, CTHRC1, P3H3, TCEA3, COL11A1, TGFBI, ADHFE1, COL5A2, ESR2, PEG3, FBLN1, TUBA4A, KRT17, COL1A2, EDNRA, PRRX2, MFAP5, C7, CNN2, TAGLN, NKX3-2, CXCL12, FBLN2, ITGA5, ADM, VDR, COL8A1, GFPT2, LOX, COL4A2, AMHR2, UPP1, CXCL1, DUSP4, CFD, PPP1R15A, DCN, COL3A1, LMNA, SFRP4, ADAMTSL2, GJB2, FAP, TGM2, COL6A3, NKD2, GMPR, GREB1, STAR, ACTA2, RBP1, THBS2, BAIAP2L2, COL4A1
Column: pone.0030269.s006.xlsx-split1_genes-ensembl_id

Genes (97): SLC6A11, PPP1CC, CACYBP, LAD1, GPR161, MGAT4B, AP2M1, DVL1, DPYSL2, GTPBP4, TFRC, NUP85, UBE2N, COMMD3, TXNDC17, XBP1, TUBA1B, ARPC2, PILRB, PTMA, SPRY1, DNAJB11, H2AZ1, NARS1, ZNF608, ZNF529, MAP1B, SIN3A, HSPBAP1, SYT11, EIF5B, UQCRFS1, TAFA3, PTK6, KIF20B, TNRC6B, RAB10, GRN, SYT12, CNN3, UBE2D3, NDUFV1, EWSR1, HCFC1, YES1, GFM1, RAD1, ADD3, SSPN, OPTN, MAF1, MAPKAPK2, CPOX, FAM3C, PLEC, TBCD, SINHCAF, ZNF585A, AK2, PIH1D1, ZNF622, BNIP3, AQP7, NCOA1, ARPC1A, FAM8A1, RNGTT, PGBD5, FERMT2, RASA1, EPB41L1, COX5A, BIRC6, BSG, PCBP2, COL4A5, CDH11, MORC4, TSPAN31, PRNP, NFKB2, ABCG4, PSCA, UBE2Q2, ZNF324, COXFA4, ALOX12B, UBA1, SCAMP1, URI1, TRADD, PPT1, KIFC2, ITPK1, ECI2, ENPP5, SNRPG
Column: pone.0030269.s006.xlsx-split2_genes-gene_symbol

Genes (89): SYT11, PTMA, DPYSL2, FAM3C, ARPC2, URI1, PLEC, PPT1, COX5A, SPRY1, ITPK1, EPB41L1, RAB10, PRNP, NUP85, TSPAN31, KIFC2, AQP7, KIF20B, PILRB, UBA1, CPOX, H2AZ1, COMMD3, MGAT4B, UQCRFS1, OPTN, BNIP3, EWSR1, MAF1, RNGTT, HCFC1, ENPP5, ABCG4, UBE2Q2, HSPBAP1, SPIN4, NDUFV1, AP2M1, NARS1, MAPKAPK2, COXFA4, MAP1B, NCOA1, TRADD, ZNF529, FERMT2, ARGLU1, PSCA, CNN3, EIF5B, ZNF324, PIH1D1, COL4A5, SCAMP1, GRN, ECI2, FAM8A1, ADD3, SYT12, BIRC6, MORC4, XBP1, CDH11, ZNF608, UBE2N, TUBA1B, YES1, TAFA3, SLC6A11, CACYBP, GFM1, GTPBP4, ZNF585A, TBCD, UBE2D3, PCBP2, AK2, PPP1CC, RASA1, LAD1, TXNDC17, PTK6, BSG, ALOX12B, SSPN, DNAJB11, NFKB2, ZNF622
Column: pone.0030269.s006.xlsx-split2_genes-ensembl_id

Genes (98): PIH1D1, NGRN, RAB10, RASA1, NUP85, SPTBN4, PRSS16, LYPD1, LAD1, HLA-DOB, CYP2C19, MGAT4B, RAD1, COXFA4, CST1, CPLX3, BIRC6, ZNF622, SLC5A2, PAQR6, PGBD5, GAB2, HAND1, TUBA8, ABCG4, CCL21, CYGB, AP3B2, CNN1, UBE2N, CYTH4, TRIM51, DAO, ATP9B, SPSB1, RBFOX1, BRME1, NRP1, TFIP11, GPR161, NOS1, LRFN2, CD1A, SCAMP1, ALOX12B, AQP7, SETD3, SLC6A11, GDAP1L1, CNTF, BSN, MAPKAPK2, LRP4, UXT, PLEC, SLC8A2, NDUFB9, SYT12, TBCD, MMRN1, ZNF324, PIGZ, PCBP2, GFM1, CITED1, VEGFA, PRSS1, G6PC1, SCGB1A1, ABCG1, FERMT2, CST2, SYNJ1, PPY, MOCS1, CLDN2, MPP2, PSCA, GRN, ALG2, SALL1, GPR12, TSPAN31, ACER3, TFR2, AFTPH, SH3YL1, PIK3CD, SPRY1, SNRPG, CTSH, TMEM163, NCOA1, CDA, CACYBP, CPOX, SCARB1, TAFA3
Column: pone.0030269.s006.xlsx-split3_genes-gene_symbol

Genes (90): ABCG4, CACYBP, ALG2, PIK3CD, CLDN2, NOS1, NRP1, PAQR6, MMRN1, CYTH4, UBE2N, NGRN, TAFA3, DAO, BSN, CYGB, NDUFB9, GAB2, LRP4, CNN1, SCAMP1, SLC5A2, SPSB1, CPLX3, SLC8A2, SPRY1, ZNF324, SETD3, MOCS1, LRFN2, TSPAN31, AP3B2, PRSS16, PIH1D1, ZFP91, TFIP11, PCBP2, SPIN4, BRME1, CTSH, AQP7, PIGZ, SCARB1, TBCD, BIRC6, SALL1, MAPKAPK2, CPOX, TMEM163, MPP2, CDA, GFM1, ZNF622, TUBA8, SLC6A11, CST1, GRN, TRIM51, ATP9B, CD1A, PPY, CYP2C19, RASA1, TFR2, FERMT2, NCOA1, ALOX12B, SCGB1A1, HAND1, GPR12, CCL21, LYPD1, MGAT4B, SH3YL1, SPTBN4, LAD1, RAB10, PLEC, NUP85, ACER3, PSCA, VEGFA, COXFA4, CST2, GDAP1L1, AFTPH, SYNJ1, ABCG1, UXT, SYT12
Column: pone.0030269.s006.xlsx-split3_genes-ensembl_id

Genes (94): DUSP1, BTG2, PLA2G2A, STAR, HTRA1, PTGS1, STC2, VIM, KNDC1, CDH11, HEPH, RECK, P3H2, FOSB, CTNNAL1, PDGFRA, HBB, SLC7A1, PRSS16, DLK1, PRC1, SERPINE2, EFEMP1, KLF2, ABI3BP, PGM5, PDE5A, NR4A1, CLIP3, COL16A1, HSPB6, SULF2, COL1A2, PMP22, GFPT2, CFH, CCN5, GATA4, ITM2A, ABCA8, SMARCA2, MFAP4, ALDH1A1, IGFBP4, JAM3, MGP, H2AC16, EZH2, CCN2, AMHR2, FOS, C7, PRRT2, NRP1, SFRP4, PAQR4, NDN, VEGFA, TSHZ3, CALD1, DDR2, EDNRA, AKAP12, BAMBI, CCL21, CAMK2N1, SYNGR1, CNN1, HES6, CYGB, NR4A3, SGK1, ESR2, LAMP5, LAMC2, IGFBP5, TCF21, JUN, COLEC11, RASL11B, GP1BB, CNN2, SYTL4, DCN, RAB25, PEG3, EPB41L3, ITGA8, NRXN2, EGR1, CDKN1A, SLC33A2, GPX3, MYH11
Column: pone.0030269.s006.xlsx-split4_genes-gene_symbol

Genes (91): FAM133A, IGFBP5, BAMBI, AKAP12, HTRA1, CALD1, EFEMP1, CNN2, P3H2, LAMP5, NDN, PRC1, PGM5, MGP, CYGB, SYTL4, DDR2, VEGFA, MYH11, TCF21, TSHZ3, ABI3BP, COL16A1, C7, NR4A1, COL1A2, LAMC2, EGR1, AMHR2, FOS, VIM, CFH, DLK1, SLC33A2, SULF2, RAB25, EDNRA, HES6, ALDH1A1, DCN, IGFBP4, HEPH, CCL21, PDGFRA, ITM2A, KLF2, GPX3, FOSB, COLEC11, EPB41L3, CNN1, HSPB6, NR4A3, CAMK2N1, PDE5A, PLA2G2A, SMARCA2, JUN, PRSS16, BTG2, PMP22, DUSP1, CCN5, CDH11, GATA4, ITGA8, PTGS1, STC2, SYNGR1, PRRT2, SFRP4, RASL11B, MFAP4, SLC7A1, CDKN1A, RECK, ABCA8, CLIP3, NRXN2, CPED1, EZH2, PAQR4, KNDC1, ESR2, CTNNAL1, SERPINE2, AK4, STAR, NRP1, GFPT2, PEG3
Column: pone.0030269.s006.xlsx-split4_genes-ensembl_id

Paper: PMC3278409
